Paper: PMC12111369
Gene lists read by software from the paper's tables and supplementary files (Rummagene). Names were converted to human gene symbols, whatever the organism studied; row order is not kept.

Column: genes-16-00566.nxml-Table_2-Major_Regulator
Genes (12): EZH2, HDAC2, HDAC3, HDAC4, HDAC6, HDAC9, SIRT1, SIRT2, SIRT3, SIRT4, SIRT6, SIRT7
